Paper: PMC13797321
Gene lists read by software from the paper's tables and supplementary files (Rummagene). Names were converted to human gene symbols, whatever the organism studied; row order is not kept.

Column: IID3-14-e70632-s001.docx-1-Gene
Genes (14): ALDH1A1, CHRM5, CHRM2, ALDH1B1, ALDH2, ALDH3A1, ALDH1A3, CHRM3, ALDH1A2, CHRM4, ALDH8A1, ALDH4A1, ALDH3B1, CHRM1
